Paper: PMC10603834
Gene lists read by software from the paper's tables and supplementary files (Rummagene). Names were converted to human gene symbols, whatever the organism studied; row order is not kept.

Column: biology-12-01304.nxml--Unnamed_0
Caption: CS. Chordin+ cell numbers were significantly increased in SCOPD compared to MCOPD and CNS (**Table 4**)  Immunohistochemical quantification of BMPs and BMP antagonists in bronchial biopsiesEpithelium (Score 0–3)BMP1BMP2BMP4BMP7BMP9BMP10BMPERCRIM1CHORDINNOGGINLamina Propria (cells/mm2)
Genes (8): BMP1 BMP10 BMP2 BMP4 BMP7 BMPER CRIM1 GDF2
